Paper: PMC6028713
Gene lists read by software from the paper's tables and supplementary files (Rummagene). Names were converted to human gene symbols, whatever the organism studied; row order is not kept.

Column: fnmol-11-00221.nxml--Gene_name
Caption: usually do not lead to severe cellular degeneration in the cochlea (Delmaghani et al., **2**)  Degeneration stages as defined in Figure 1 in the adult cochlea of mutant mouse modelsSTRCCLDN11TECTAOTOFPJVKKCNQ4GJB6GJB2TMC1CDH23USH1CMYO3AMYO6MYO7ASLC26A4KCNQ1ATP6V1B1
Genes (17): USH1C, OTOF, KCNQ4, MYO3A, ATP6V1B1, STRC, PJVK, CLDN11, CDH23, MYO7A, TECTA, GJB6, SLC26A4, GJB2, TMC1, MYO6, KCNQ1

Column: Table_1.XLSX-Main_table-Gene_Name
Caption: models, as well as pharmacologically-induced and noise-induced mouse models, is given in Supplemental Table **1**  Click here for additional data file
Genes (68): GJB6, POU4F3, SLC26A5, MYO6, ILDR1, CEACAM16, P2RX2, CABP2, OTOGL, ADCY1, ESRRB, OTOA, CLDN11, MYO15A, BSND, SERPINB6, PJVK, MYO7A, OTOG, DCDC2, SLC26A4, ACTG1, COL11A2, TMC1, RDX, COL4A5, STRC, SYNE4, CIB2, TMC2, OTOF, KCNQ4, TMEM132E, CDH23, GJB3, MYH14, GRXCR1, MYO3A, USH1C, CLDN14, GJB2, GIPC3, TMPRSS3, SIX1, PTPRQ, HOMER2, WHRN, TRIOBP, S1PR2, GPSM2, USH1G, TPRN, MYO1A, TMIE, COCH, SLC17A8, RIPOR2, CDC14A, EPS8, LOXHD1, PPIP5K2, ESPN, TECTA, KCNQ1, HGF, MYH9, PDZD7, PCDH15

Column: Table_1.XLSX-Main_table-Type_of_hearing_loss
Caption: models, as well as pharmacologically-induced and noise-induced mouse models, is given in Supplemental Table **1**  Click here for additional data file
Genes (45): GJB3, CIB2, CABP2, WHRN, OTOGL, P2RX2, TMEM132E, KCNQ4, OTOG, PTPRQ, RDX, CLDN14, LRTOMT, TRIOBP, COCH, USH1G, GRXCR1, POU4F3, MYH9, RIPOR2, SYNE4, LOXHD1, MYH14, DCDC2, ADCY1, USH1C, OTOA, S1PR2, PDZD7, MARVELD2, SLC26A5, SLC17A8, STRC, SERPINB6, HOMER2, MYO3A, ESPN, HGF, PPIP5K2, TPRN, GPSM2, MYO1A, MYO15A, TJP2, ILDR1
